Paper: PMC4530205
Gene lists read by software from the paper's tables and supplementary files (Rummagene). Names were converted to human gene symbols, whatever the organism studied; row order is not kept.

Column: leu201565a.nxml--Symbol
Caption: derived from 11 genes with a P-value <10−4 and a false discovery rate <10% (**Table 4**)  List of differentially expressed gene probes with a q-value less than 0.1 from the Wilcoxon's rank sum test significance analysis of microarrays of the ‘any CIg <2.8' and ‘all CIg ⩾2.8' groups of patientsC1orf228FTLACSM1ELMOD3SLC19A1RHBDD3BCCIPIGHMFKBP11SLC22A14CEP164
Genes (10): ACSM1, ARMH1, BCCIP, CEP164, ELMOD3, FKBP11, FTL, RHBDD3, SLC19A1, SLC22A14
